Paper: PMC6109231 (part 2 of 2)
Gene lists read by software from the paper's tables and supplementary files (Rummagene). Names were converted to human gene symbols, whatever the organism studied; row order is not kept.

Column: NIHMS981695-supplement-2.xlsx-NSAF_fraction-4_proteins-Gene_Names
Caption: the remaining 538 unique complexes for a total of 772 complexes in our sample (**Table S1**)
Genes (2300): AAR2, AATF, ABCD3, ABCF1, ABHD10, ABHD6, ABT1, ACADVL, ACAP1, ACBD3, ACIN1, ACKR3, ACLY, ACTA2, ACTB, ACTG1, ACTG2, ACTL6A, ACTL6B, ACTR10, ACTR1A, ACTR1B, ADAR, ADRM1, AFF1, AFF3, AFF4, AFG2A, AFG2B, AFG3L2, AGO2, AGTPBP1, AHR, AIMP1, AIMP2, AIP, AK6, AKAP1, AKAP12, AKAP5, AKAP9, AKIRIN2, ALDH3A2, ALKBH5, ALYREF, AMT, ANAPC1, ANAPC10, ANAPC13, ANAPC16, ANAPC2, ANAPC4, ANAPC5, ANAPC7, ANGEL1, ANKHD1, ANKLE2, ANKRA2, ANKRD17, ANKRD28, ANKRD44, ANKRD52, ANLN, ANP32E, ANXA5, AP2A1, AP2A2, AP2B1, AP2M1, AP2S1, APC, APLF, APOO, APOOL, AQR, ARCN1, ARGLU1, ARHGAP27, ARHGEF12, ARHGEF2, ARID1A, ARID1B, ARID2, ARID4A, ARID4B, ARL13B, ARL14EP, ARMC8, ARNT, ARVCF, ASB9, ASCC1, ASCC2, ASCC3, ASF1A, ASF1B, ASH2L, ATAD1, ATAD3A, ATAD3B, ATE1, ATM, ATN1, ATP1A1, ATP2A2, ATP2C1, ATP5F1A, ATP5F1B, ATP5F1C, ATP5F1D, ATP5F1E, ATP5IF1, ATP5MC1, ATP5ME, ATP5MF, ATP5MG, ATP5PB, ATP5PD, ATP5PF, ATP5PO, ATP6V0A1, ATP6V0A2, ATP6V0D1, ATP6V1A, ATP6V1B2, ATP6V1C2, ATP6V1D, ATP6V1E1, ATP6V1F, ATP6V1G1, ATP6V1H, ATR, ATRIP, ATXN2, ATXN7L3, AUP1, AURKA, AVEN, AXIN1, BACC1, BAG6, BANF1, BANF2, BANP, BARD1, BAZ1A, BAZ1B, BBS10, BBS12, BBS4, BBS7, BBS9, BCAS2, BCCIP, BCL11A, BCL6, BCL7A, BCL7B, BCL7C, BCLAF1, BCOR, BDP1, BICD2, BICRA, BICRAL, BLM, BMS1, BNIP1, BOD1, BOD1L1, BOP1, BPTF, BRAF, BRCA1, BRCA2, BRD4, BRD7, BRD8, BRD9, BRF1, BRIX1, BRMS1, BRMS1L, BSG, BTAF1, BTF3, BTG3, BUB1B, BUB3, BUD13, BUD31, BYSL, BZW1, C12orf43, C18orf21, C19orf25, C19orf47, C19orf53, C1D, C1QBP, C1orf122, C1orf35, C1orf52, C8orf33, CACTIN, CADM1, CADM2, CALCOCO1, CALR, CALU, CAND2, CANX, CAPRIN1, CAPZA2, CARD19, CARM1, CARS1, CASC3, CAVIN3, CBLL1, CBX1, CBX3, CBX5, CCAR1, CCAR2, CCDC12, CCDC124, CCDC127, CCDC137, CCDC59, CCDC71, CCDC8, CCDC86, CCDC9, CCDC92, CCDC97, CCDC9B, CCNA2, CCNB1, CCNB1IP1, CCNC, CCNH, CCNK, CCNT1, CCNT2, CCT2, CCT3, CCT4, CCT5, CCT6A, CCT6B, CCT7, CCT8, CD2AP, CD2BP2, CDC123, CDC16, CDC20, CDC23, CDC26, CDC27, CDC37, CDC40, CDC5L, CDC73, CDCA2, CDCA5, CDH1, CDH10, CDH2, CDK1, CDK12, CDK2, CDK2AP1, CDK5RAP2, CDK5RAP3, CDK8, CDK9, CDKN2A, CDKN2AIP, CDR2L, CDT1, CEBPZ, CENATAC, CENPV, CEP128, CEP131, CEP170, CEP170B, CEP19, CEP350, CEP43, CEP68, CEP78, CETN2, CFAP20, CFDP1, CGGBP1, CHAF1A, CHAF1B, CHCHD1, CHCHD3, CHCHD4, CHCHD6, CHD1, CHD3, CHD4, CHD5, CHD8, CHERP, CHLSN, CHRAC1, CHTF18, CHTF8, CHTOP, CHUK, CIP2A, CIRBP, CISD1, CKAP2, CKAP4, CKAP5, CLASP1, CLASP2, CLASRP, CLCN7, CLGN, CLIC5, CLK2, CLK3, CLMN, CLNS1A, CLP1, CLPB, CLTC, CNBP, CNOT1, CNOT10, CNOT11, CNOT12, CNOT2, CNOT3, CNOT6, CNOT6L, CNOT7, CNOT8, CNOT9, COG1, COG2, COG3, COG4, COG5, COG6, COG7, COG8, COIL, COLGALT1, COLGALT2, COPA, COPB1, COPB2, COPE, COPG1, COPG2, COPZ1, COX5B, COX7A2L, COXFA4, CPSF1, CPSF2, CPSF3, CPSF4, CPSF6, CPSF7, CPT1A, CPVL, CRACD, CRCP, CREBBP, CRELD2, CRNKL1, CSNK2A1, CSNK2A2, CSNK2B, CSTF1, CSTF2, CSTF3, CTCF, CTDP1, CTNNA1, CTNNA2, CTNNB1, CTNNBL1, CTNND1, CTR9, CTTN, CTTNBP2, CTTNBP2NL, CUL1, CUL2, CUL4A, CUL4B, CUL5, CUL7, CUL9, CUTC, CUX1, CWC15, CWC22, CWC27, CXADR, CXXC1, CYB5R3, CYC1, CYP27A1, DAD1, DAP3, DARS1, DAXX, DAZAP1, DCAF1, DCAF13, DCLRE1B, DCP1A, DCP1B, DCP2, DCTN1, DCTN2, DCTN3, DCTN4, DCTN5, DCTN6, DDB1, DDOST, DDRGK1, DDX1, DDX10, DDX11, DDX17, DDX18, DDX20, DDX21, DDX23, DDX24, DDX27, DDX28, DDX31, DDX39A, DDX39B, DDX3X, DDX41, DDX42, DDX43, DDX46, DDX47, DDX49, DDX5, DDX50, DDX51, DDX54, DDX55, DDX56, DDX6, DEAF1, DECR1, DEK, DENR, DERL1, DERL2, DGCR8, DGKE, DHPS, DHX15, DHX16, DHX29, DHX30, DHX33, DHX35, DHX37, DHX38, DHX57, DHX8, DHX9, DICER1, DIMT1, DIS3, DIS3L, DKC1, DLAT, DLD, DLL1, DLST, DMAP1, DNAAF10, DNAAF5, DNAJA2, DNAJC11, DNAJC13, DNAJC17, DNAJC19, DNAJC28, DNAJC8, DNMT3B, DNTTIP1, DOK4, DPF1, DPF2, DPF3, DPP6, DPY30, DRG1, DROSHA, DSCC1, DTD1, DTNB, DUSP11, DUSP18, DYM, DYNC1H1, DYNC1I2, DYNC1LI1, DYNC1LI2, DYNC2H1, DYNC2I1, DYNC2I2, DYNC2LI1, DYNLL1, DYNLL2, DYNLRB1, DYNLRB2, DYNLT1, DYNLT2B, DYNLT3, DYRK2, E2F6, EAPP, EBNA1BP2, ECD, ECSIT, EDC3, EDC4, EDF1, EED, EEF1A1, EEF1A2, EEF1B2, EEF1D, EEF1E1, EEF1G, EEF2, EFTUD2, EGFL7, EIF1AX, EIF2A, EIF2B1, EIF2B2, EIF2B3, EIF2B4, EIF2B5, EIF2S1, EIF2S2, EIF2S3, EIF3A, EIF3B, EIF3C, EIF3CL, EIF3D, EIF3E, EIF3F, EIF3G, EIF3H, EIF3I, EIF3J, EIF3K, EIF3L, EIF3M, EIF4A1, EIF4A3, EIF4E, EIF4EBP1, EIF4ENIF1, EIF4G1, EIF4G2, EIF4G3, EIF4H, EIF5, EIF5B, EIF6, ELAVL1, ELL2, ELOB, ELOC, EMC1, EMC10, EMC2, EMC3, EMC4, EMC6, EMC7, EMC8, EMD, EMG1, ENTREP3, EP300, EP400, EPB41L3, EPC1, EPHA7, EPRS1, ERAL1, ERC1, ERC2, ERCC3, ERCC6, ERH, ESF1, ESR1, ESS2, ESYT2, ETS2, EWSR1, EXOC1, EXOC2, EXOC3, EXOC4, EXOC5, EXOC6, EXOC6B, EXOC7, EXOC8, EXOSC1, EXOSC10, EXOSC2, EXOSC3, EXOSC4, EXOSC5, EXOSC6, EXOSC7, EXOSC8, EXOSC9, EZH2, EZR, FAF2, FAM120A, FAM219A, FANCD2, FANCI, FARS2, FARSA, FARSB, FASN, FASTK, FASTKD1, FASTKD2, FASTKD5, FAU, FBH1, FBL, FBXL15, FBXL8, FBXO11, FBXO31, FBXO7, FBXW11, FBXW7, FBXW8, FCN1, FCN2, FEN1, FGFR1OP2, FHL2, FIP1L1, FKBP5, FKBP8, FLII, FLOT1, FLOT2, FMR1, FOCAD, FOXF2, FOXK1, FRAT2, FRG1, FTSJ1, FTSJ3, FUS, FXR1, FYTTD1, G3BP1, G3BP2, GADD45GIP1, GANAB, GAPDH, GAR1, GATAD2A, GATAD2B, GBF1, GCN1, GEMIN2, GEMIN4, GEMIN5, GEMIN6, GEMIN7, GEMIN8, GET3, GET4, GID4, GID8, GLMN, GLYR1, GNG3, GNL1, GNL2, GNL3, GNL3L, GNPNAT1, GOLT1B, GPATCH1, GPATCH11, GPATCH2, GPATCH8, GPKOW, GPN1, GPN3, GPRASP2, GRSF1, GRWD1, GSE1, GSK3B, GSS, GTF2B, GTF2E1, GTF2E2, GTF2F1, GTF2F2, GTF2H4, GTF2I, GTF3A, GTF3C1, GTF3C2, GTF3C3, GTF3C4, GTF3C5, GTPBP1, GTPBP4, GULP1, GYG1, GYS1, GYS2, GZF1, H1-0, H1-1, H1-10, H1-2, H1-3, H1-4, H1-5, H1-6, H2AC21, H2AX, H2AZ1, H2AZ2, H2BC14, H2BC21, H2BC26, H2BC3, H2BC5, H3-5, HADHA, HADHB, HAT1, HAX1, HCFC1, HCFC2, HDAC1, HDAC2, HDAC3, HDGF, HDGFL2, HDLBP, HEATR1, HEATR3, HERC5, HESX1, HEXIM1, HEY2, HIPK2, HLA-B, HLTF, HMG20A, HMG20B, HMGB1, HNRNPA0, HNRNPA1, HNRNPA1L2, HNRNPA2B1, HNRNPA3, HNRNPAB, HNRNPC, HNRNPD, HNRNPDL, HNRNPF, HNRNPH1, HNRNPH2, HNRNPH3, HNRNPK, HNRNPL, HNRNPM, HNRNPR, HNRNPU, HNRNPUL1, HNRNPUL2, HOXD3, HP1BP3, HSD17B4, HSD3B2, HSP90AA1, HSP90AB1, HSPA4, HSPA5, HSPA8, HSPA9, HSPD1, HTATSF1, HTR1E, HUS1, HUWE1, IARS1, IBTK, IFRD2, IFT22, IFT46, IFT74, IFT81, IGBP1, IGF2BP1, IGF2BP2, IGF2BP3, IGHMBP2, IK, IKBKB, IKBKE, IKBKG, ILF2, ILF3, IMMT, IMP3, IMP4, ING1, ING2, ING3, INO80C, INTS1, INTS10, INTS11, INTS12, INTS2, INTS3, INTS4, INTS5, INTS6, INTS7, INTS8, INTS9, IPO11, IPO4, IPO5, IPO7, IQGAP1, IQSEC1, ISY1, ITGA3, ITGA5, ITGA6, ITGB1, ITIH1, IWS1, JOSD1, KANK1, KANSL1, KARS1, KAT2A, KAT5, KAT8, KBTBD2, KCMF1, KCNQ1, KDM1A, KDM2B, KDM5C, KDM6A, KEAP1, KGD4, KHDRBS1, KHDRBS2, KIAA0319L, KIAA0753, KIAA1549, KIF13A, KIF14, KIF18B, KIF21A, KIF23, KIF2A, KIF2C, KIF4A, KIFC1, KIFC3, KIN, KLHL12, KMT2A, KMT2B, KMT2C, KMT2D, KNOP1, KNTC1, KPNA2, KPNA3, KPNA4, KPNB1, KRI1, KRR1, KRT1, KRT2, KTN1, LACTB, LAMB1, LAMC1, LARP1, LARP1B, LARP4, LARP4B, LARP7, LARS1, LAS1L, LBR, LEO1, LGALS1, LGALS3, LIG1, LIG3, LIG4, LIN28B, LLPH, LMNA, LMNB1, LOC102724594, LRCH3, LRPPRC, LRRC41, LRRC47, LRRC59, LRRFIP1, LSM1, LSM10, LSM11, LSM2, LSM3, LSM4, LSM5, LSM6, LSM7, LSM8, LTV1, LUC7L, LUC7L2, LUC7L3, LYAR, MACF1, MACROH2A1, MAD2L1, MAEA, MAGIX, MAGOH, MAGOHB, MAGT1, MAK16, MALSU1, MAP2K1, MAP2K5, MAP3K14, MAP3K3, MAP3K4, MAP7D1, MAPKAP1, MAPRE1, MARCKSL1, MARF1, MARK2, MAT2A, MATR3, MBD2, MBD3, MCAT, MCM2, MCRS1, MDC1, MDM2, MEAF6, MECP2, MED1, MED10, MED12, MED13, MED14, MED15, MED16, MED17, MED18, MED20, MED21, MED23, MED24, MED25, MED26, MED27, MED31, MED4, MED6, MED7, MEN1, MEPCE, METTL16, METTL3, MFAP1, MGAM, MIA2, MICAL3, MICOS10, MICOS13, MIDEAS, MISP, MKI67, MKKS, MKLN1, MKNK1, MKRN1, MLH1, MLLT1, MLLT3, MLST8, MMGT1, MOB4, MOGS, MON2, MORF4L1, MORF4L2, MOV10, MPG, MPHOSPH10, MPHOSPH6, MPHOSPH8, MPP3, MRE11, MREG, MRFAP1, MRFAP1L1, MRGBP, MRM3, MRPL1, MRPL10, MRPL11, MRPL12, MRPL13, MRPL14, MRPL15, MRPL16, MRPL17, MRPL18, MRPL19, MRPL2, MRPL20, MRPL21, MRPL22, MRPL23, MRPL24, MRPL27, MRPL28, MRPL3, MRPL30, MRPL32, MRPL33, MRPL34, MRPL35, MRPL36, MRPL37, MRPL38, MRPL39, MRPL4, MRPL40, MRPL41, MRPL42, MRPL43, MRPL44, MRPL45, MRPL46, MRPL47, MRPL48, MRPL49, MRPL50, MRPL51, MRPL52, MRPL53, MRPL54, MRPL55, MRPL57, MRPL58, MRPL9, MRPS10, MRPS11, MRPS12, MRPS14, MRPS15, MRPS16, MRPS17, MRPS18A, MRPS18B, MRPS18C, MRPS2, MRPS21, MRPS22, MRPS23, MRPS24, MRPS25, MRPS26, MRPS27, MRPS28, MRPS30, MRPS31, MRPS33, MRPS34, MRPS35, MRPS5, MRPS6, MRPS7, MRPS9, MRTO4, MSH2, MSH6, MSRA, MT-ATP6, MT-ATP8, MT-CO2, MT-CYB, MT-ND1, MT-ND2, MT-ND3, MT-ND4, MT-ND4L, MT-ND5, MT-ND6, MTA1, MTA2, MTA3, MTERF3, MTHFD1, MTHFD1L, MTOR, MTPAP, MTPN, MTREX, MTX1, MTX2, MTX3, MUS81, MXD1, MYBBP1A, MYC, MYCBP, MYCBP2, MYEF2, MYH7B, MYH9, MYL12B, MYL6, MYL6B, MYO18A, MYO1C, N4BP2, NAA15, NACA2, NAP1L1, NAP1L2, NAP1L4, NAP1L5, NARS1, NASP, NAT10, NBAS, NBN, NCAPD2, NCAPD3, NCAPG, NCAPG2, NCAPH, NCAPH2, NCBP1, NCBP2, NCBP3, NCDN, NCOA4, NCOA5, NCOA6, NCOR1, NCOR2, NDUFA1, NDUFA10, NDUFA11, NDUFA12, NDUFA13, NDUFA2, NDUFA3, NDUFA5, NDUFA6, NDUFA7, NDUFA8, NDUFA9, NDUFAB1, NDUFAF1, NDUFAF4, NDUFB1, NDUFB10, NDUFB11, NDUFB2, NDUFB3, NDUFB4, NDUFB5, NDUFB6, NDUFB7, NDUFB8, NDUFB9, NDUFC1, NDUFC2, NDUFS1, NDUFS2, NDUFS3, NDUFS4, NDUFS5, NDUFS6, NDUFS7, NDUFS8, NDUFV1, NDUFV2, NDUFV3, NEK9, NELFA, NELFB, NELFCD, NELFE, NF1, NFE2L2, NFYA, NGDN, NGRN, NHP2, NHSL1, NIFK, NIP7, NIPSNAP3A, NKAP, NKRF, NKTR, NKX3-1, NMI, NMNAT1, NMT1, NOB1, NOC2L, NOC3L, NOC4L, NOL10, NOL12, NOL6, NOL7, NOL9, NOLC1, NONO, NOP10, NOP14, NOP16, NOP2, NOP53, NOP56, NOP58, NPAT, NPM1, NPM3, NSA2, NSD2, NSRP1, NSUN2, NSUN5, NTMT1, NUCLEOLIN, NUDCD3, NUDT21, NUFIP1, NUFIP2, NUMB, NUP153, NUP50, NVL, NXF1, OBSL1, OGDH, OGDHL, OGFOD1, OGT, OTC, P3H1, P4HA2, P4HB, PA2G4, PAAF1, PABPC1, PABPC4, PABPN1, PAF1, PAGR1, PAK1IP1, PARN, PARP1, PARP2, PAXBP1, PAXIP1, PAXX, PBRM1, PCF11, PCGF1, PCM1, PCNA, PCNP, PCNT, PDCD11, PDCD7, PDE2A, PDE3A, PDE4D, PDE4DIP, PDHA1, PDHB, PDHX, PDRG1, PDS5A, PDS5B, PELO, PELP1, PENK, PES1, PFDN2, PFKL, PFN1, PGAM5, PHAX, PHB1, PHB2, PHF10, PHF20, PHF21A, PHF5A, PHF6, PHIP, PHRF1, PI4KA, PICALM, PIH1D1, PIN1, PKD1, PLCB3, PLOD1, PLOD2, PLOD3, PLRG1, PNN, PNO1, PNRC1, PODXL, POLA1, POLA2, POLD1, POLD3, POLDIP3, POLE, POLE2, POLE3, POLE4, POLH, POLR1A, POLR1B, POLR1C, POLR1D, POLR1E, POLR1F, POLR1G, POLR1H, POLR2A, POLR2B, POLR2E, POLR2F, POLR2H, POLR2K, POLR2L, POLR3A, POLR3B, POLR3C, POLR3D, POLR3E, POLR3F, POLR3G, POLR3H, POLR3K, POLRMT, POMP, POP1, POP4, POP5, POP7, POR, PPAN, PPARGC1A, PPHLN1, PPIE, PPIG, PPIH, PPIL1, PPIL2, PPIL3, PPIL4, PPM1D, PPM1G, PPP1CA, PPP1R10, PPP1R3D, PPP2CA, PPP2CB, PPP2R1A, PPP2R2A, PPP2R3B, PPP2R3C, PPP4C, PPP4R2, PPP6C, PPP6R1, PPP6R2, PPP6R3, PPWD1, PQBP1, PRAME, PRDM15, PRDX1, PREB, PRKACA, PRKACB, PRKAR2A, PRKAR2B, PRKCSH, PRKDC, PRKRA, PRKRIP1, PRMT1, PRMT5, PRMT7, PRORP, PROSER1, PRP4K, PRPF18, PRPF19, PRPF3, PRPF31, PRPF38A, PRPF38B, PRPF4, PRPF40A, PRPF40B, PRPF6, PRPF8, PRPSAP2, PRR11, PRRC2B, PRRC2C, PSIP1, PSMA1, PSMA2, PSMA3, PSMA4, PSMA5, PSMA6, PSMA7, PSMA8, PSMB1, PSMB10, PSMB2, PSMB3, PSMB4, PSMB5, PSMB6, PSMB7, PSMB8, PSMB9, PSMC1, PSMC2, PSMC3, PSMC4, PSMC5, PSMC6, PSMD1, PSMD10, PSMD11, PSMD12, PSMD13, PSMD14, PSMD2, PSMD3, PSMD4, PSMD5, PSMD6, PSMD7, PSMD8, PSMD9, PSME1, PSME2, PSME3, PSME4, PSMF1, PSMG1, PSMG2, PSMG3, PSMG4, PSPC1, PTBP1, PTCD1, PTCD3, PTDSS1, PTGR2, PUF60, PUM3, PURA, PURB, PWP1, PWP2, PXDN, PYM1, RAB11A, RAB11B, RAB11FIP1, RAB11FIP2, RAB11FIP5, RAB43, RABL3, RACGAP1, RACK1, RAD1, RAD17, RAD21, RAD23A, RAD50, RAD9A, RAF1, RALBP1, RALY, RAN, RANBP10, RANBP2, RANBP9, RANGAP1, RAP2B, RARS1, RB1, RBBP4, RBBP5, RBBP7, RBFOX2, RBL1, RBL2, RBM10, RBM12B, RBM15, RBM17, RBM19, RBM22, RBM23, RBM25, RBM26, RBM28, RBM3, RBM34, RBM39, RBM46, RBM5, RBM8A, RBMX, RBMX2, RBMXL1, RBX1, RCC1L, RCC2, RCN1, RCN2, RCOR1, RCOR3, RDX, REPS1, REPS2, REST, REX1BD, REXO1, REXO4, RFC1, RFC2, RFC3, RFC4, RFC5, RGPD8, RICTOR, RING1, RINT1, RIOK2, RIOX1, RIOX2, RLF, RMI1, RMND5A, RMP64, RNF10, RNF113A, RNF126, RNF138, RNF2, RNF20, RNF40, RNF5, RNGTT, RNPC3, RNPS1, RO60, RPA1, RPA2, RPA3, RPAP3, RPF1, RPF2, RPL10, RPL10A, RPL10L, RPL11, RPL12, RPL13, RPL13A, RPL14, RPL15, RPL17, RPL18, RPL18A, RPL19, RPL21, RPL22, RPL22L1, RPL23, RPL23A, RPL24, RPL26, RPL26L1, RPL27, RPL27A, RPL28, RPL29, RPL3, RPL30, RPL31, RPL32, RPL34, RPL35, RPL35A, RPL36, RPL36A, RPL36AL, RPL37, RPL37A, RPL38, RPL39, RPL3L, RPL4, RPL41, RPL5, RPL6, RPL7, RPL7A, RPL7L1, RPL8, RPLP0, RPLP1, RPLP2, RPN1, RPN2, RPP14, RPP21, RPP25, RPP25L, RPP30, RPP38, RPP40, RPS10, RPS11, RPS12, RPS13, RPS14, RPS15, RPS15A, RPS16, RPS17, RPS18, RPS19, RPS2, RPS20, RPS21, RPS23, RPS24, RPS25, RPS26, RPS27, RPS27A, RPS27L, RPS28, RPS29, RPS3, RPS3A, RPS4X, RPS4Y1, RPS5, RPS6, RPS7, RPS8, RPS9, RPSA, RPTOR, RPUSD3, RRBP1, RRN3, RRP12, RRP15, RRP1B, RRP8, RRP9, RRS1, RSBN1, RSBN1L, RSL1D1, RSL24D1, RSRC1, RSRC2, RTCB, RTF1, RTN3, RTRAF, RUVBL1, RUVBL2, RYBP, SAAL1, SACK1H, SACM1L, SAFB, SAFB2, SAMD1, SAMM50, SAP130, SAP18, SAP30, SART1, SART3, SBF1, SCAF1, SCAF4, SCAF8, SCAMP1, SCAMP2, SCAMP3, SCAMP5, SCFD1, SCFD2, SCIN, SCMH1, SCRN3, SCYL1, SCYL2, SDAD1, SDC2, SDCBP, SDE2, SDF4, SEC13, SEC61A1, SEC61B, SEC63, SELENOK, SELENOS, SEMA3C, SENP3, SERBP1, SERPIND1, SETD1A, SETD1B, SETDB1, SF1, SF3A1, SF3A2, SF3A3, SF3B1, SF3B2, SF3B3, SF3B4, SF3B5, SF3B6, SFI1, SFPQ, SFXN1, SGF29, SGSM3, SHCBP1, SHPK, SIKE1, SIN3A, SIN3B, SKI, SKIC2, SKIC3, SKIC8, SKP1, SKP2, SLC25A10, SLC25A20, SLC25A3, SLC25A4, SLC25A5, SLC25A6, SLC30A4, SLC35F6, SLC39A7, SLC3A2, SLC43A3, SLC4A1AP, SLC7A6OS, SLC7A8, SLIRP, SLMAP, SLTM, SLU7, SLX9, SMAD3, SMARCA1, SMARCA2, SMARCA4, SMARCA5, SMARCB1, SMARCC1, SMARCC2, SMARCD1, SMARCD2, SMARCD3, SMARCE1, SMC1A, SMC2, SMC3, SMC4, SMG1, SMNDC1, SMU1, SNAP23, SND1, SNIP1, SNRNP200, SNRNP25, SNRNP27, SNRNP35, SNRNP40, SNRNP48, SNRNP70, SNRPA, SNRPA1, SNRPB, SNRPB2, SNRPC, SNRPD1, SNRPD2, SNRPD3, SNRPE, SNRPF, SNRPG, SNRPN, SNU13, SNUPN, SNW1, SNX29, SP1, SPATS2, SPATS2L, SPEF2, SPEN, SPI1, SPOCK1, SPOUT1, SPTAN1, SPTB, SPTBN1, SPTBN2, SPTY2D1, SQSTM1, SRBD1, SRCAP, SREK1, SRP14, SRP19, SRP68, SRP72, SRP9, SRPK1, SRPK2, SRPRA, SRPRB, SRR, SRRM1, SRRM2, SRRT, SRSF1, SRSF10, SRSF11, SRSF12, SRSF2, SRSF3, SRSF4, SRSF5, SRSF6, SRSF7, SRSF8, SRSF9, SS18, SS18L1, SSB, SSRP1, STAG1, STAG2, STAP1, STAT5A, STAT5B, STAT6, STAU1, STAU2, STBD1, STIM2, STIP1, STK38, STOM, STOML2, STRAP, STRBP, STRIP1, STRIP2, STRN, STRN3, STRN4, STT3A, STT3B, STX18, STX4, SUB1, SUDS3, SUGP1, SUMF2, SUPT16H, SUPT4H1, SUPT5H, SURF6, SUSD5, SUZ12, SYF2, SYMPK, SYNCRIP, SYNJ1, SZRD1, TACC1, TACC2, TADA2B, TADA3, TAF1, TAF10, TAF12, TAF15, TAF2, TAF4, TAF4B, TAF5, TAF6, TAF7, TAF8, TAF9, TAF9B, TAOK1, TARBP2, TARDBP, TARS3, TBC1D10B, TBCCD1, TBCD, TBL1X, TBL1XR1, TBL1Y, TBL2, TBL3, TBP, TCAIM, TCEA1, TCERG1, TCERG1L, TCF25, TCF4, TCOF1, TCP1, TENT4B, TERF2, TERF2IP, TEX10, TFAM, TFB1M, TFIP11, THADA, THAP11, THOC1, THOC2, THOC3, THOC5, THOC6, THOC7, THRAP3, TIMM17A, TIMM17B, TIMM23, TIMM44, TIMM50, TINF2, TJP1, TLE1, TMA7, TMCO1, TMEM160, TMEM33, TMEM43, TMOD1, TMPO, TMUB1, TNPO1, TNPO2, TNPO3, TOB1, TOB2, TOE1, TOMM20, TOMM22, TOMM40, TOMM5, TOMM6, TOMM7, TOMM70, TOP1, TOP2A, TOP2B, TOP3A, TOR1AIP1, TOX4, TP53, TP53BP1, TPM4, TPR, TRA2A, TRA2B, TRAF7, TRAP1, TRAPPC13, TRIM2, TRIM28, TRIM38, TRIP4, TRIR, TRMT112, TRMT1L, TRMT6, TRMT61A, TROAP, TRRAP, TRUB2, TSLIG3B, TSN, TSNAX, TSPYL2, TSR1, TSSC4, TTC14, TTF1, TTI1, TTN, TUBA1A, TUBA1C, TUBA3E, TUBA8, TUBB, TUBB1, TUBB2A, TUBB2B, TUBB4A, TUBB4B, TUBB6, TUBG1, TUBGCP2, TUBGCP3, TUFM, TUSC3, TUT1, TWNK, TXN, TXN2, TXNL4A, U2AF1, U2AF2, U2SURP, UBA52, UBAC2, UBAP2L, UBE2A, UBE2E1, UBE3A, UBL4A, UBQLN1, UBQLN2, UBR4, UBR5, UBXN4, UCHL5, UFD1, UFL1, UFM1, UPF1, UPF2, UPF3A, UPF3B, UQCRB, UQCRC1, UQCRC2, UQCRFS1, URI1, USE1, USP10, USP14, USP15, USP22, USP28, USP33, USP36, USP39, UTP14A, UTP14C, UTP15, UTP18, UTP20, UTP23, UTP3, UXT, VAC14, VAMP3, VAMP8, VAPA, VAPB, VARS1, VCP, VDAC1, VDAC2, VDAC3, VDR, VHL, VIRMA, VMA12, VPS72, VRK2, VSX1, WAPL, WBP11, WBP4, WDR12, WDR18, WDR26, WDR3, WDR33, WDR36, WDR46, WDR5, WDR6, WDR77, WDR82, WDR83, WDR89, WDR91, WIPI1, WRN, WSB1, WTAP, XAB2, XPC, XPO1, XPO4, XPO5, XPO6, XPO7, XPOT, XRCC1, XRCC4, XRCC5, XRCC6, XRN1, XRN2, YARS2, YBX1, YBX2, YBX3, YEATS4, YLPM1, YME1L1, YPEL5, YTHDC1, YTHDC2, YTHDF2, YTHDF3, YWHAB, YWHAE, YWHAG, YWHAH, YWHAQ, YWHAZ, YY1, ZBTB11, ZBTB2, ZBTB24, ZBTB7B, ZC3H10, ZC3H11A, ZC3H14, ZC3H15, ZC3H18, ZC3H4, ZC3H7B, ZC3H8, ZC3HAV1, ZC3HC1, ZCCHC3, ZCCHC8, ZCCHC9, ZCRB1, ZFC3H1, ZFP36L2, ZFP62, ZFTRAF1, ZKSCAN8, ZMAT2, ZMAT5, ZMYM2, ZMYM3, ZMYM4, ZMYND19, ZMYND8, ZNF12, ZNF189, ZNF207, ZNF217, ZNF219, ZNF22, ZNF281, ZNF326, ZNF335, ZNF423, ZNF512, ZNF521, ZNF541, ZNF574, ZNF579, ZNF592, ZNF622, ZNF629, ZNF638, ZNF668, ZNF687, ZNF689, ZNF768, ZNF770, ZNF771, ZNF830, ZNF93, ZNHIT2, ZNHIT3, ZRANB2, ZRSR2, ZSCAN25, ZSWIM6, ZW10, ZWILCH
